Paper: PMC11832696
Gene lists read by software from the paper's tables and supplementary files (Rummagene). Names were converted to human gene symbols, whatever the organism studied; row order is not kept.

Column: 10528_2024_10687_MOESM10_ESM.xlsx-Table_S2-Symbol
Genes (8): CASP1, CASP6, CASP8, FADD, NLRP3, PYCARD, RIPK1, RIPK3

Column: 10528_2024_10687_MOESM10_ESM.xlsx-Table_S9-Target
Genes (6): CASP1, CASP6, CASP8, NLRP3, RIPK1, RIPK3
